Gene lists read by software from the paper's tables and supplementary files (Rummagene). Names were converted to human gene symbols, whatever the organism studied; row order is not kept.

Genes (17): IFI44L, HAAO, USP18, CIMAP1B, RSAD2, IFITM3, MX1, IFITM1, PDE7A, CMPK2, RABGAP1L, IFIT1, CETP, PARP12, PAH, PARP9, IFIT3
Column: Table_4.DOCX-0-gene_ID
Caption: found to be the most differentially methylated CpGs, with hypomethylation in all AID groups (**Table S4**)  Click here for additional data file

Paper: PMC6768969
